Paper: PMC9852254
Source: Rummagene, which extracts columns of genes from supplementary tables. Genes are given as human symbols even where the study used another organism, and not in the table's order.

Column: 41526_2023_Article_255.nxml--Gene
Caption: the sex-dependent differences in transcriptome profile alteration by separating female and male donors. Table **4**  A). Top regulated genes based on fold changes in parabolic microgravity (Air) as compared to ground control (Ground) for male and female donor cohorts. B). Top regulated gene markers for secreted factors in Air vs Ground for male and female donor cohortsMaleA). Top 5 highest up and down regulated genes in Air/Ground for male and female donors.KTI12HSPE1-MOB4HSPA1BARCHSPA1AIGSF9PERM1MT3FGF21LINC02568DNAJC25-GNG10LOC101929322GDF10GRID1RHEBL1RN7SKPDGFBRSC1A1B). Top regulated gene markers for secreted factors in Air vs Ground for male and female donors.WNT7BCLEC2BRGMAWNT9AEFNA1ISM2PDZD2STC1PKDCCRGCCGNRH1THSD1CABLES1TSLPBRINP1
Genes (30): DNAJC25-GNG10, WNT9A, ISM2, GNRH1, HSPA1A, PDZD2, GRID1, WNT7B, HSPE1-MOB4, KTI12, MT3, CLEC2B, STC1, RHEBL1, RGCC, PKDCC, GDF10, TSLP, FGF21, PDGFB, IGSF9, THSD1, RGMA, ARC, BRINP1, CABLES1, DDI2, HSPA1B, EFNA1, PERM1

Column: 41526_2023_255_MOESM1_ESM.docx-0-Gene
Caption: were amplified by quantitative real-time polymerase chain reaction (RT-qPCR) using specific primers (Supplementary Table **1**)  Supplementary Table 1
Genes (7): COL2A1, SOX9, COL1A2, ACAN, B2M, YWHAZ, COL10A1
